Source: Rummagene, which extracts columns of genes from supplementary tables. Genes are given as human symbols even where the study used another organism, and not in the table's order.

Genes (6): MLXIP, RFXANK, ZNF304, ZNF518A, HSF1, SNAI2
Column: 13048_2021_Article_938.nxml--TFs
Caption: Cox regression. Eventually, a prognostic signature was constructed containing 6 hub-TFs, including ZNF304, HSF1, SNAI**2**  The coefficient of hub-TFs containing in the prognostic prediction modelZNF304HSF1SNAI2MLXIPZNF518ARFXANK

Paper: PMC8886838
